Paper: PMC7950242 (part 1 of 2)
Gene lists read by software from the paper's tables and supplementary files (Rummagene). Names were converted to human gene symbols, whatever the organism studied; row order is not kept.

Column: aging-13-202536-s002.xlsx-up_LFH_vs_LFN-Supplementary_Table_1_Differentially_expressed_genes_between_non-hypertrophic_LFN_and_hypertrophic_ligamentum_flavum_LFH
Caption: differentially expressed genes (DEGs) were identified through hierarchical clustering analyses (Figure 1A, 1B and **Supplementary Table 1**)
Genes (1878): A1BG, AACS, ABCA5, ABCB4, ABCB8, ABCC6, ABCF3, ABHD11, ABHD18, ABI3BP, ABRACL, ABTB3, ACAD11, ACADL, ACAN, ACKR2, ACKR3, ACOT11, ACOT9, ACP5, ACP6, ACSBG2, ACSS1, ACTC1, ACTL6A, ACTR3B, ACTRT3, ACY1, ACYP1, ADA, ADAM11, ADAM20, ADAM22, ADAMTS2, ADAMTS6, ADAMTS7, ADAMTSL3, ADAMTSL4, ADAP1, ADARB2, ADCY2, ADCY7, ADGRE2, ADGRG2, ADH1B, ADORA1, ADPRM, AFAP1L1, AFG2A, AFP, AGAP4, AGAP5, AGBL3, AGL, AGMO, AGPAT4, AHCTF1, AHCYL2, AHNAK2, AHSP, AIMP1, AIMP2, AK2, AKAP3, AKR1A1, AKR1B1, AKR1E2, AKTIP, ALDH18A1, ALDH1L1, ALG1, ALG10, ALG10B, ALG11, ALKBH4, ALKBH6, AMTN, ANGPTL2, ANGPTL4, ANGPTL5, ANGPTL6, ANGPTL7, ANGPTL8, ANK3, ANKHD1-EIF4EBP3, ANKRD13A, ANKRD13D, ANKRD49, ANKS3, ANO7, ANTKMT, ANXA2R, AOPEP, AP3S2, AP4E1, APCDD1L, APH1A, APH1B, APLN, APOB, APOC1, APOD, AQP3, ARFIP2, ARHGEF28, ARID3A, ARK2N, ARL10, ARL17A, ARL4A, ARL6IP6, ARL8A, ARMC1, ARMC9, ARMCX2, ARSG, ARV1, ASB1, ASIC3, ASNS, ASPRV1, ASPSCR1, ATM, ATOX1, ATP13A2, ATP23, ATP5MGL, ATP6AP1, ATP6V0A4, ATPSCKMT, ATRIP, ATRN, ATXN3, ATXN7L1, AVPI1, AXL, B3GALT6, B3GNT7, B4GALNT3, B4GALT4, B9D1, BAALC, BAD, BAIAP2, BANF1, BANK1, BARX1, BBOF1, BBS12, BBS4, BCAT1, BCDIN3D, BCL2L2-PABPN1, BCL6, BDH1, BET1, BFSP1, BIVM-ERCC5, BLID, BLOC1S3, BLOC1S4, BLOC1S5, BMPR1B, BNIP3, BOK, BOLA1, BORCS6, BORCS8, BRF2, BRINP3, BRME1, BRSK1, BTC, BTK, BUB1, C10orf105, C11orf24, C12orf76, C14orf132, C15orf61, C16orf86, C16orf95, C18orf21, C18orf54, C19orf12, C1GALT1, C1GALT1C1, C1QB, C1QTNF8, C1S, C1orf174, C1orf35, C1orf74, C21orf58, C22orf23, C22orf31, C2CD2, C2CD2L, C2orf69, C3orf38, C5, C5AR2, C5orf63, C6orf120, C8orf44-SGK3, C8orf76, CA9, CAAP1, CABCOCO1, CABLES2, CACNB1, CACNB4, CALCB, CALCOCO1, CALML4, CALML6, CALU, CAMK2B, CAMKMT, CAMSAP3, CAND2, CAPG, CAPN3, CAPS, CAPS2, CARD19, CASD1, CASP12, CATSPER2, CBLL1, CCDC110, CCDC121, CCDC122, CCDC134, CCDC141, CCDC15, CCDC152, CCDC170, CCDC184, CCDC24, CCDC30, CCDC34, CCDC40, CCDC47, CCDC80, CCL28, CCN2, CCN4, CCP110, CCPG1, CCR2, CCZ1B, CD109, CD14, CD163L1, CD209, CD22, CD244, CD47, CD52, CD84, CDADC1, CDAN1, CDC123, CDC23, CDC50B, CDC6, CDK20, CDK5RAP1, CDKL1, CDKN2A, CDNF, CDO1, CDON, CELSR1, CENPC, CENPE, CENPL, CENPO, CENPP, CEP104, CEP126, CEP128, CEP44, CEP72, CEP76, CETN3, CFAP298, CFAP300, CFAP45, CFAP65, CFAP70, CFAP91, CFAP96, CGGBP1, CGREF1, CHAD, CHCHD5, CHD9, CHI3L1, CHI3L2, CHMP4C, CHST10, CHST3, CHST6, CHTF8, CIAO2A, CIBAR1, CIDEA, CILP, CIMAP1D, CIPC, CISD3, CKAP5, CKLF, CKLF-CMTM1, CLASP2, CLBA1, CLCN5, CLDN12, CLDN15, CLEC18A, CLEC18C, CLEC3A, CLHC1, CLIC3, CLK4, CLN5, CLU, CLVS2, CMC1, CMKLR2, CMTM1, CMTM5, CMTR2, CNIH3, CNOT7, COA4, COG4, COL11A1, COL11A2, COL15A1, COL24A1, COL2A1, COL4A3, COL4A4, COL5A1, COL6A3, COL9A1, COL9A3, COLGALT2, COMMD1, COMMD2, COMMD3, COMMD4, COMMD5, COMMD8, COMP, COMTD1, COPS4, COQ2, COQ3, COQ4, COX11, COX19, COX4I2, COXFA4L2, CP, CPEB3, CPLANE2, CPM, CPOX, CPSF6, CPT1C, CPTP, CRACDL, CRAT, CRHBP, CRHR1, CRIPT, CRLF1, CRLS1, CRTAC1, CRYZ, CSKMT, CSTB, CTAGE6, CTNS, CTSW, CWC15, CXCL10, CXCL13, CXXC1, CYB561D2, CYB5R4, CYP19A1, CYP1A1, CYP27C1, CYP2E1, CYP3A43, CYP3A5, CYREN, CYTL1, DBP, DCBLD2, DCDC1, DCDC2C, DCLRE1B, DCN, DCPS, DCT, DCTPP1, DDHD1, DDIT4L, DDX11, DDX3Y, DDX43, DDX52, DECR2, DENND5B, DENND6B, DEPDC5, DEPTOR, DESI2, DFFB, DGKI, DHPS, DHX40, DIMT1, DIRAS1, DISP1, DKK2, DLX3, DLX5, DLX6, DMKN, DNAAF10, DNAH11, DNAH5, DNAH6, DNAH7, DNAI7, DNAJC19, DNAJC22, DNAJC9, DNAL1, DNASE2, DNM1, DOCK5, DOK2, DOLPP1, DORIP1, DPH7, DPM1, DPP4, DRAM2, DRC11, DRC12, DRG2, DSEL, DSP, DTNB, DUS4L, DUSP11, DUSP12, DUSP19, DUSP28, DYNC2LI1, DYNLRB2, DYNLT2B, DZIP1, DZIP1L, E2F6, EBLN2, ECM1, ECRG4, ECT2, EDNRB, EEIG2, EFCAB11, EFNA4, EFNA5, EHHADH, EID2B, EIF1AY, EIF2AK3, EIF2B3, EIF2B4, EIF2S1, EIF5A2, EIF6, ELAC2, ELF3, ELMO1, ELN, ELOVL4, ELOVL6, ELP3, EMC6, EML1, EML5, EML6, ENDOG, ENO2, ENOX1, ENPP1, ENPP3, ENTPD7, EOLA2, EPB41L4A, EPB41L4B, EPS8L2, EPSTI1, EPYC, ERAL1, ERAP2, ERCC3, ERCC8, ERI2, ERMARD, ESPL1, ESYT3, ETFRF1, EVA1A, EVA1B, EVI2A, EXO5, EXOC3L2, EXOC3L4, EXOG, EXOSC2, EXOSC3, EXOSC4, EXOSC7, EXOSC8, EXT1, EZR, F13A1, F5, FAABTP, FADS1, FAHD2A, FAM110C, FAM110D, FAM111A, FAM114A1, FAM13A, FAM156A, FAM156B, FAM174A, FAM174C, FAM180A, FAM180B, FAM209A, FAM221A, FAM227B, FAM229B, FAM234B, FAM24B, FAM3C, FAM47E, FAM47E-STBD1, FAM53A, FAM81A, FANK1, FAP, FBF1, FBH1, FBXL15, FBXL2, FBXO15, FBXO2, FBXO36, FBXO4, FCGBP, FDPS, FDXR, FGF2, FGF9, FGFBP2, FGFR3, FIBIN, FIG4, FIGNL1, FKBP3, FKBP5, FKBP7, FLACC1, FN1, FNDC1, FNDC5, FOXD1, FOXP2, FPGS, FPGT-TNNI3K, FSBP, FSTL3, FTSJ1, FXN, FXYD2, FZD9, G6PC3, GABBR2, GABPB2, GABRA2, GABRB1, GALE, GALNT13, GALNT15, GALNT8, GART, GATAD1, GATD1, GBE1, GCN1, GDF10, GDF5, GDPGP1, GEMIN2, GEMIN7, GEMIN8, GEN1, GFM2, GFPT1, GFPT2, GFRA2, GGA2, GIMAP7, GIN1, GINS3, GINS4, GJC2, GLB1L, GLB1L2, GLCCI1, GLMN, GLRB, GLRX2, GLT8D2, GLUD2, GMPPB, GNA14, GNAI1, GNAL, GNB1L, GNPNAT1, GNRH1, GOLGA8A, GOLGA8Q, GOLGA8R, GOLT1B, GP1BB, GPATCH1, GPATCH11, GPD1, GPLD1, GPM6B, GPN1, GPN3, GPR135, GPR137B, GPR137C, GPR153, GPR157, GPR180, GPR20, GPR75-ASB3, GPSM1, GPSM2, GPT, GPT2, GPX3, GRAMD1C, GREB1, GREM1, GRHPR, GRIA2, GRIA3, GRIK3, GRIK5, GRK3, GRM5, GSC, GSDMB, GSTA4, GSTT1, GTF2H2, GTF2H2C, GTF2H4, GTF3C3, GTPBP3, GUCA1B, GUCY1A2, H2AC25, H2BC11, H2BC26, H2BC5, H4C6, H4C9, HACD3, HACD4, HACL1, HAGH, HAPLN1, HARBI1, HAS1, HAUS8, HAX1, HCCS, HDHD5, HDIP1, HEATR1, HECTD2, HELQ, HGSNAT, HHEX, HHIP, HHIPL1, HIBCH, HIGD1B, HIKESHI, HINT2, HK2, HLA-DQA1, HLA-DQB1, HLA-DRB1, HLCS, HMGCLL1, HNRNPLL, HOMER2, HOXA10, HOXC5, HOXC9, HOXD11, HPSE, HRCT1, HRH1, HRH2, HSBP1L1, HSD11B1, HSD17B7, HSD3B7, HTR1B, HTR2A, HTRA1, HTRA3, HUNK, HYI, IARS1, IBSP, ICE2, IFI27L1, IFT22, IFT70A, IGSF3, IHO1, IKBIP, IKBKE, IL16, IL18, IL33R, IL36R, IMMP1L, IMPA2, IMPACT, INCENP, ING2, INO80C, INSR, INTS13, IPCEF1, IPO13, IQGAP3, IRS1, IRX5, ISCA2, ISLR, ISLR2, ISY1-RAB43, ITGA10, ITGA11, ITGA2B, ITGA4, ITGAE, ITGAV, ITGB3BP, ITGB5, ITGB8, ITIH6, ITPA, ITPRIPL1, IVNS1ABP, JMJD4, JPT1, KATNAL2, KAZALD1, KBTBD12, KBTBD3, KCNA6, KCNJ12, KCNK1, KCNK5, KCNQ5, KCNRG, KCTD11, KCTD14, KCTD17, KCTD18, KCTD3, KDELR3, KDM5D, KGD4, KIF20B, KIF3A, KIF6, KLC4, KLF16, KLF3, KLHDC2, KLHL26, KLHL29, KLHL41, KNSTRN, KRABD1, KRT16, KRT18, LACTB2, LCLAT1, LCN12, LCNL1, LCOR, LDB1, LDHA, LEMD2, LEPROT, LGALS9, LGR4, LGR5, LIAS, LILRB5, LIN7B, LIPC, LIPE, LIPT1, LMNTD2, LMO3, LNP1, LOXL4, LRATD2, LRFN4, LRFN5, LRP1, LRP12, LRP4, LRP8, LRRC2, LRRC20, LRRC23, LRRC27, LRRC37A3, LRRN4CL, LRSAM1, LSM6, LTB4R2, LUM, LVRN, LXN, LY6G5B, LYAR, LYPLAL1, LYSMD1, LYSMD3, LYVE1, LZTFL1, MACROD2, MAD2L1, MADCAM1, MAGOH, MAGOHB, MALRD1, MALSU1, MAMDC2, MAMSTR, MANF, MAP1LC3C, MAP7, MAPKAPK5, MARCO, MARK2, MASTL, MBLAC2, MBOAT1, MCEE, MCOLN3, MCTS1, MCUB, MDH2, ME1, ME2, MEAK7, MED12L, MED27, MED31, MED6, MED7, MED9, MEGF8, MEI1, MEIS1, MEOX1, MESP1, METTL1, METTL15, METTL18, METTL2B, METTL8, MFAP5, MFGE8, MFSD11, MFSD6, MFSD8, MGAT5B, MGP, MIA, MIER2, MINPP1, MISO1, MKS1, MLIP, MLLT11, MMAA, MMP16, MMP3, MMS22L, MNS1, MOCOS, MOCS3, MORN1, MORN2, MPHOSPH6, MPV17L, MPZL3, MRAP2, MRC1, MREG, MRM2, MROH8, MRPL17, MRPL21, MRPL44, MRPL46, MRPL48, MRPS18C, MRPS33, MS4A7, MSANTD2, MSH2, MSH5, MSRB2, MSS51, MT1X, MTCL1, MTCL3, MTCP1, MTERF1, MTHFD1L, MTMR11, MTMR2, MTMR7, MTNAP1, MTO1, MTPAP, MTRF1, MTSS1, MUSTN1, MXRA8, MYBL1, MYBPC1, MYH3, MYO15A, MYO1E, MYOM3, MYOZ3, MZT1, NAA20, NAAA, NAALADL1, NANP, NAPSA, NARS2, NAT14, NBEAL1, NBPF11, NBPF14, NBPF15, NBPF20, NBPF9, NCK2, NCOR2, NDC1, NDFIP1, NDP, NDUFA12, NDUFA8, NDUFA9, NDUFAF8, NDUFB3, NDUFB4, NDUFB6, NEBL, NECTIN4, NEDD4, NEFM, NEK1, NEK11, NEK4, NEMF, NEMP2, NFATC4, NGEF, NHERF4, NIF3L1, NIFK, NIM1K, NIPSNAP1, NIPSNAP3A, NIPSNAP3B, NKRF, NLN, NLRX1, NMB, NOG, NOL3, NOL4, NOL7, NOS2, NOVA1, NPAS3, NPIPB15, NPIPB4, NPL, NPM2, NR1D2, NRCAM, NRIP3, NRK, NRM, NRSN2, NSF, NSMCE2, NSMCE4A, NT5E, NUBP2, NUDT13, NUDT17, NUDT19, NUDT6, NUDT8, NUDT9, NUFIP1, NUP37, NXPE2, NXPH4, OAT, OAZ3, OCEL1, OGG1, OGN, OIP5, OMD, OR2A7, ORMDL1, ORMDL2, OSBP2, OSBPL10, OSCAR, OSR2, OTULIN, OVCH1, OVGP1, OXLD1, P2RX6, P2RY2, P2RY4, P2RY6, P3H2, P3H4, P4HA1, P4HA2, P4HA3, PABPN1L, PACRGL, PAG1, PAGR1, PALB2, PALD1, PAMR1, PAPLN, PAPSS2, PAQR4, PAQR7, PARP15, PARP16, PARS2, PAX8, PAX9, PCBD2, PCDH10, PCDHA3, PCDHB10, PCDHB2, PCDHB8, PCDHGA10, PCDHGA11, PCDHGA12, PCDHGA4, PCDHGB1, PCDHGB2, PCDHGB4, PCDHGB7, PCDHGC4, PCDHGC5, PCK2, PCNX2, PCOLCE2, PCSK1, PCSK6, PDCD10, PDCD2L, PDE11A, PDE3B, PDE7B, PDE8B, PDGFRA, PDK1, PDPN, PDRG1, PDSS1, PDZK1IP1, PELP1, PEMT, PENK, PEX12, PEX7, PFDN6, PFKFB1, PFN4, PGBD3, PGP, PHOSPHO2, PHTF2, PHYKPL, PIANP, PID1, PIEZO2, PIGB, PIGM, PIGV, PIGW, PIK3C3, PIPOX, PIWIL2, PIWIL4, PJVK, PKN3, PLA2G2A, PLA2G4A, PLAG1, PLAGL1, PLBD1, PLCD1, PLCD3, PLEK2, PLEKHA7, PLEKHH1, PLEKHH2, PLGLB2, PLGRKT, PLIN1, PLOD2, PLXDC1, PLXDC2, PLXNB3, PMEL, PMM1, PMS1, PMS2, PNMA2, POC1B-GALNT4, PODNL1, POFUT3, POGLUT1, POLE2, POLE4, POLG, POLH, POLR1B, POLR1H, POMGNT1, POMT2, POP1, PORCN, POU2AF3, POU2F3, POU5F1, PPARGC1A, PPAT, PPFIA4, PPIH, PPIP5K1, PPM1H, PPP1R14C, PPP1R3F, PPP2R3A, PPP3CC, PRCD, PRDM10, PRELP, PRG4, PRIM2, PRIMA1, PRKAR2B, PRKCA, PROCR, PROM2, PROS1, PRR4, PRR5, PRRC1, PRRT1, PRSS50, PRTG, PSCA, PSD3, PSMD3, PSMG1, PSTK, PTCH1, PTDSS2, PTGR1, PTK7, PTPDC1, PTPMT1, PTPN22, PTPN23, PTPN5, PTPRQ, PTTG1, PUS10, PUS7, PXDN, PXMP4, PXYLP1, PYCR1, PYROXD1, QRSL1, QSER1, R3HCC1, RAB15, RAB17, RAB37, RAB9A, RABL2B, RAD54L, RADIL, RADX, RAE1, RAG1, RALGPS1, RAMP2, RAMP3, RANBP3L, RANBP6, RAP2C, RAPH1, RARB, RARRES1, RASA4B, RASGEF1B, RASL10B, RASSF7, RBFA, RBM26, RBM34, RBM45, RBMS1, RBMX2, RBP4, RCE1, RCHY1, RCOR1, RDH14, RECQL5, REEP1, RELN, REP15, RER1, RETREG1, REX1BD, REXO2, REXO4, RFC3, RFC4, RGCC, RGPD5, RGPD6, RHOD, RIC3, RIC8B, RIDA, RILP, RMDN2, RMI1, RNF103, RNF133, RNF135, RNF175, RNF207, RNF212, RNF8, RNFT1, RNPEP, ROM1, ROR2, RPA3, RPAIN, RPL17-C18orf32, RPP21, RPP30, RPS4Y1, RPUSD3, RRAGB, RRM2B, RRP15, RSPRY1, RTCB, RUFY2, RUNX1, RWDD2A, RYR1, S100A1, S100A7, SAC3D1, SACK1A, SACK1G, SAMD14, SAR1B, SARS2, SART3, SAXO4, SAYSD1, SC5D, SCAPER, SCARA3, SCCPDH, SCD, SCFD2, SCML2, SCNM1, SCRG1, SCRIB, SCRN3, SDCBP2, SDF2L1, SDHAF1, SDHD, SDK2, SDR39U1, SEC22A, SEC23A, SEC61A2, SEC63, SELENOI, SELENOS, SEMA3C, SEMA3E, SEMA4F, SEMA6C, SERPINA1, SERPINA3, SERPINA5, SERPINE1, SERPINE2, SERPINI1, SERTAD4, SETD1A, SETD9, SETMAR, SEZ6L, SGK2, SHISA2, SHLD1, SHLD3, SHROOM1, SHTN1, SIM1, SIRAL1, SIRPB2, SIRT3, SIX2, SIX4, SKAP2, SLC12A6, SLC16A10, SLC16A5, SLC17A9, SLC18B1, SLC19A3, SLC1A1, SLC22A17, SLC23A3, SLC24A4, SLC25A15, SLC25A17, SLC25A2, SLC25A27, SLC25A35, SLC27A5, SLC2A1, SLC2A10, SLC2A6, SLC30A5, SLC33A2, SLC35D4, SLC35E2B, SLC35E3, SLC35E4, SLC35G1, SLC35G5, SLC38A11, SLC38A9, SLC39A13, SLC39A14, SLC39A8, SLC44A2, SLC44A3, SLC47A2, SLC4A3, SLC68A1, SLC6A1, SLC6A12, SLC7A1, SLC7A10, SLC7A6, SLC8A3, SLC9A9, SLF2, SLN, SLX1A, SMAD1, SMAGP, SMARCAL1, SMARCE1, SMG8, SMIM23, SMIM30, SMN2, SMPDL3A, SNAP47, SNAPC5, SNORC, SNRNP35, SNRNP48, SNRPA1, SNTG2, SNX22, SNX8, SOX5, SOX8, SOX9, SPAG4, SPAG8, SPATA18, SPATA6, SPDL1, SPEF2, SPG11, SPIN2B, SPOCK1, SPP1, SPPL2A, SPRYD4, SPTBN4, SPTBN5, SPTLC2, SQLE, SRI, SRPRB, SRPX2, SSR1, ST3GAL6, ST7L, STAM2, STAMBP, STAMBPL1, STAP2, STC2, STEAP1, STEAP1B, STEAP2, STK11IP, STK32A, STK32C, STKLD1, STRADB, STX10, STX1A, STXBP1, STXBP3, SUCLA2, SUGCT, SUGT1, SUPT20H, SUSD4, SUSD5, SVEP1, SWI5, SYCE2, SYDE2, SYNC, SYT13, SYT15, TAC1, TADA1, TADA2A, TAF1A, TAF5, TAF6, TAF8, TAFA2, TAMM41, TARBP2, TARS3, TAS2R14, TAS2R19, TAS2R20, TAS2R3, TAS2R4, TAS2R43, TAS2R46, TAS2R50, TBC1D19, TBC1D22B, TBC1D32, TBC1D3H, TBC1D8B, TBCCD1, TBP, TCAF1, TCAF2, TCF15, TCHP, TDG, TDRD6, TDRKH, TEDC1, TEFM, TESC, TEX26, TFAP2C, TFAP2E, TFB2M, TFEC, TG, TGDS, TGFBI, THAP5, THAP8, THBS4, THEM4, THNSL1, THNSL2, THOC3, THOC5, THRSP, TIAM2, TIFA, TIGD2, TIGD7, TIMM21, TIMM8A, TIPIN, TLCD1, TLCD4, TLR6, TM7SF2, TM9SF4, TMCO1, TMCO6, TMED7, TMEFF1, TMEM101, TMEM107, TMEM126A, TMEM144, TMEM14A, TMEM150A, TMEM161B, TMEM167A, TMEM170A, TMEM170B, TMEM175, TMEM177, TMEM185A, TMEM186, TMEM187, TMEM231, TMEM243, TMEM255B, TMEM256, TMEM33, TMEM37, TMEM38A, TMEM62, TMEM68, TMEM80, TMPPE, TMSB15B, TMTC4, TNFAIP6, TNFRSF11B, TNFRSF19, TNFRSF25, TNFSF13B, TNNC2, TNNI2, TNNT3, TOGARAM2, TOM1L1, TOMM6, TOP6BL, TP53TG5, TPD52, TPO, TPPP3, TPRG1, TPSAB1, TRAF4, TRAPPC13, TRAPPC2L, TRDMT1, TREM1, TREX2, TRHDE, TRIM29, TRIM33, TRIM52, TRIM6, TRIM73, TRIP4, TRMT6, TRNAU1AP, TRPC6, TRPM3, TRPM6, TRPS1, TRPV4, TRUB2, TSEN54, TSFM, TSGA10, TSLIG3A, TSLIG3C, TSLP, TSNAXIP1, TSPAN1, TSPAN6, TSSK3, TTC8, TTC9C, TTL, TTN, TUBE1, TUBGCP5, TUFT1, TUT1, TVP23A, TVP23C-CDRT4, TWSG1, TXNDC12, TXNDC16, TXNL4A, TYRO3, UBE2F, UBE3C, UBIAD1, UCP3, ULK4, UMAD1, UNC5CL, UNC93B1, UPF1, UQCC3, UQCR10, UQCR11, URB1, USE1, USP10, USP21, USP40, USP53, USP9Y, USPL1, UTP14A, UTP15, UTP18, UTY, VAT1L, VAV3, VBP1, VCAN, VCPKMT, VEGFA, VIT, VPS33B, VTI1A, VWA3A, VXN, WASHC4, WBP2NL, WDCP, WDHD1, WDR12, WDR17, WDR18, WDR24, WDR36, WDR54, WDR70, WDR77, WDR89, WDR97, WHR1, WWC3, WWP2, XG, XPO5, XPOT, XRCC4, XRRA1, XYLB, XYLT1, YBEY, YIF1B, YIPF3, ZBED11, ZBP1, ZBTB14, ZBTB17, ZBTB20, ZBTB25, ZC3H10, ZC3H8, ZC4H2, ZCCHC4, ZCWPW2, ZDHHC11, ZDHHC21, ZDHHC23, ZDHHC24, ZDHHC4, ZDHHC9, ZFHX2, ZFP64, ZFPM1, ZFY, ZG16B, ZIC5, ZIK1, ZKSCAN4, ZMYND10, ZMYND12, ZMYND19, ZNF100, ZNF117, ZNF121, ZNF14, ZNF169, ZNF18, ZNF19, ZNF208, ZNF212, ZNF22, ZNF223, ZNF230, ZNF233, ZNF234, ZNF239, ZNF250, ZNF257, ZNF28, ZNF282, ZNF30, ZNF334, ZNF343, ZNF358, ZNF365, ZNF383, ZNF391, ZNF396, ZNF416, ZNF418, ZNF425, ZNF429, ZNF433, ZNF440, ZNF443, ZNF471, ZNF474, ZNF487, ZNF488, ZNF501, ZNF519, ZNF525, ZNF527, ZNF530, ZNF551, ZNF555, ZNF561, ZNF563, ZNF57, ZNF576, ZNF577, ZNF581, ZNF582, ZNF596, ZNF600, ZNF605, ZNF607, ZNF608, ZNF610, ZNF616, ZNF624, ZNF626, ZNF630, ZNF638, ZNF639, ZNF653, ZNF66, ZNF660, ZNF680, ZNF682, ZNF684, ZNF688, ZNF69, ZNF692, ZNF709, ZNF71, ZNF714, ZNF732, ZNF737, ZNF738, ZNF74, ZNF75A, ZNF766, ZNF77, ZNF773, ZNF774, ZNF775, ZNF776, ZNF778, ZNF785, ZNF79, ZNF793, ZNF845, ZNF85, ZNF853, ZNF879, ZNG1A, ZNG1E, ZSCAN12, ZSCAN16, ZSCAN21, ZSCAN22, ZSCAN25, ZSWIM3, ZSWIM8, ZXDA

Column: aging-13-202536-s002.xlsx-up_LFH_vs_LFN-Unnamed_1
Caption: differentially expressed genes (DEGs) were identified through hierarchical clustering analyses (Figure 1A, 1B and **Supplementary Table 1**)
Genes (1854): A1BG, AACS, ABCA5, ABCB4, ABCB8, ABCC6, ABCF3, ABHD11, ABHD18, ABI3BP, ABRACL, ABTB3, ACAD11, ACADL, ACAN, ACKR2, ACKR3, ACOT11, ACOT9, ACP5, ACP6, ACSBG2, ACSS1, ACTC1, ACTL6A, ACTR3B, ACTRT3, ACY1, ACYP1, ADA, ADAM11, ADAM20, ADAM22, ADAMTS2, ADAMTS6, ADAMTS7, ADAMTSL3, ADAMTSL4, ADAP1, ADARB2, ADCY2, ADCY7, ADGRE2, ADGRG2, ADH1B, ADORA1, ADPRM, AFAP1L1, AFG2A, AFP, AGAP4, AGAP5, AGBL3, AGL, AGMO, AGPAT4, AHCTF1, AHCYL2, AHNAK2, AHSP, AIMP1, AIMP2, AK2, AKAP3, AKR1A1, AKR1B1, AKR1E2, AKTIP, ALDH18A1, ALDH1L1, ALG1, ALG10, ALG10B, ALG11, ALKBH4, ALKBH6, AMTN, ANGPTL2, ANGPTL4, ANGPTL5, ANGPTL6, ANGPTL7, ANGPTL8, ANK3, ANKHD1-EIF4EBP3, ANKRD13A, ANKRD13D, ANKRD49, ANKS3, ANO7, ANTKMT, ANXA2R, AOPEP, AP3S2, AP4E1, APCDD1L, APH1A, APH1B, APLN, APOB, APOC1, APOD, AQP3, ARFIP2, ARHGEF28, ARID3A, ARK2N, ARL10, ARL17A, ARL4A, ARL6IP6, ARL8A, ARMC1, ARMC9, ARMCX2, ARSG, ARV1, ASB1, ASIC3, ASNS, ASPRV1, ASPSCR1, ATM, ATOX1, ATP13A2, ATP23, ATP5MGL, ATP6AP1, ATP6V0A4, ATPSCKMT, ATRIP, ATRN, ATXN3, ATXN7L1, AVPI1, AXL, AZIN2, B3GALT6, B3GNT7, B4GALNT3, B4GALT4, B9D1, BAALC, BAD, BAIAP2, BANF1, BANK1, BARX1, BBOF1, BBS12, BBS4, BCAT1, BCDIN3D, BCL2L2-PABPN1, BCL6, BDH1, BET1, BFSP1, BIVM-ERCC5, BLID, BLOC1S3, BLOC1S4, BLOC1S5, BMPR1B, BNIP3, BOK, BOLA1, BORCS6, BORCS8, BRF2, BRINP3, BRME1, BRSK1, BTC, BTK, BUB1, C10orf105, C11orf24, C12orf76, C14orf132, C15orf61, C16orf86, C16orf95, C18orf21, C18orf54, C19orf12, C1GALT1, C1GALT1C1, C1QB, C1QTNF8, C1S, C1orf174, C1orf35, C1orf74, C21orf58, C22orf23, C22orf31, C2CD2, C2CD2L, C2orf69, C3orf38, C5, C5AR2, C5orf63, C6orf120, C8orf76, CA9, CAAP1, CABCOCO1, CABLES2, CACNB1, CACNB4, CALCB, CALCOCO1, CALML4, CALML6, CALU, CAMK2B, CAMKMT, CAMSAP3, CAND2, CAPG, CAPN3, CAPS, CAPS2, CARD19, CASD1, CATSPER2, CBLL1, CCDC110, CCDC121, CCDC122, CCDC134, CCDC141, CCDC15, CCDC152, CCDC170, CCDC184, CCDC24, CCDC30, CCDC34, CCDC40, CCDC47, CCDC80, CCL28, CCN2, CCN4, CCP110, CCPG1, CCR2, CCZ1B, CD109, CD14, CD163L1, CD209, CD22, CD244, CD47, CD52, CD84, CDADC1, CDAN1, CDC123, CDC23, CDC50B, CDC6, CDK20, CDK5RAP1, CDKL1, CDKN2A, CDNF, CDO1, CDON, CELSR1, CENPC, CENPE, CENPL, CENPO, CENPP, CENPS, CEP104, CEP126, CEP128, CEP44, CEP72, CEP76, CETN3, CFAP298, CFAP300, CFAP45, CFAP65, CFAP70, CFAP91, CFAP96, CGGBP1, CGREF1, CHAD, CHCHD5, CHD9, CHI3L1, CHI3L2, CHMP4C, CHST10, CHST3, CHST6, CHTF8, CIAO2A, CIBAR1, CIDEA, CILP, CIMAP1D, CIPC, CKAP5, CKLF, CKLF-CMTM1, CLASP2, CLBA1, CLCN5, CLDN12, CLDN15, CLEC18A, CLEC18C, CLEC3A, CLHC1, CLIC3, CLK4, CLN5, CLU, CLVS2, CMC1, CMKLR2, CMTM1, CMTM5, CMTR2, CNIH3, CNOT7, COA4, COG4, COL11A1, COL11A2, COL15A1, COL24A1, COL2A1, COL4A3, COL4A4, COL5A1, COL6A3, COL9A1, COL9A3, COLGALT2, COMMD1, COMMD2, COMMD3, COMMD4, COMMD5, COMMD8, COMP, COMTD1, COPS4, COQ2, COQ3, COQ4, COX11, COX19, COX4I2, COXFA4L2, CP, CPEB3, CPLANE2, CPM, CPOX, CPSF6, CPT1C, CPTP, CRACDL, CRAT, CRHBP, CRHR1, CRIPT, CRLF1, CRLS1, CRTAC1, CRYZ, CSKMT, CSTB, CTAGE6, CTNS, CTSW, CWC15, CXCL10, CXCL13, CXXC1, CYB561D2, CYB5R4, CYP19A1, CYP1A1, CYP27C1, CYP2E1, CYP3A43, CYP3A5, CYREN, CYTL1, DBP, DCBLD2, DCDC1, DCDC2C, DCLRE1B, DCN, DCPS, DCT, DCTPP1, DDHD1, DDIT4L, DDX11, DDX3Y, DDX43, DECR2, DENND5B, DENND6B, DEPDC5, DEPTOR, DESI2, DFFB, DGKI, DHPS, DHX40, DIMT1, DIRAS1, DISP1, DKK2, DLX3, DLX5, DLX6, DMKN, DNAAF10, DNAH11, DNAH5, DNAH6, DNAH7, DNAI7, DNAJC19, DNAJC22, DNAJC9, DNAL1, DNASE2, DNM1, DOCK5, DOK2, DOLPP1, DORIP1, DPH7, DPM1, DPP4, DRAM2, DRC11, DRC12, DRG2, DSEL, DSP, DTNB, DUS4L, DUSP11, DUSP12, DUSP19, DUSP28, DYNC2LI1, DYNLRB2, DYNLT2B, DZIP1, DZIP1L, E2F6, EBLN2, ECM1, ECRG4, ECT2, EDNRB, EEIG2, EFCAB11, EFNA4, EFNA5, EHHADH, EID2B, EIF1AY, EIF2AK3, EIF2B3, EIF2B4, EIF2S1, EIF5A2, EIF6, ELAC2, ELF3, ELMO1, ELN, ELOVL4, ELOVL6, ELP3, EMC6, EML1, EML5, EML6, ENDOG, ENO2, ENOX1, ENPP1, ENPP3, ENTPD7, EOLA2, EPB41L4A, EPB41L4B, EPS8L2, EPSTI1, EPYC, ERAL1, ERAP2, ERCC3, ERCC8, ERI2, ERMARD, ESPL1, ESYT3, ETFRF1, EVA1A, EVA1B, EVI2A, EXO5, EXOC3L4, EXOG, EXOSC2, EXOSC3, EXOSC4, EXOSC7, EXOSC8, EXT1, EZR, F13A1, F5, FAABTP, FADS1, FAHD2A, FAM110C, FAM110D, FAM111A, FAM114A1, FAM13A, FAM156B, FAM174A, FAM174C, FAM180A, FAM180B, FAM209A, FAM221A, FAM227B, FAM229B, FAM234B, FAM24B, FAM3C, FAM47E, FAM53A, FAM81A, FANK1, FAP, FBF1, FBH1, FBXL15, FBXL2, FBXO15, FBXO2, FBXO36, FBXO4, FDPS, FDXR, FGF2, FGF9, FGFBP2, FGFR3, FIBIN, FIG4, FIGNL1, FKBP3, FKBP5, FKBP7, FLACC1, FN1, FNDC1, FNDC5, FOXD1, FOXP2, FPGS, FPGT-TNNI3K, FSBP, FSTL3, FTSJ1, FXN, FXYD2, FZD9, G6PC3, GABBR2, GABPB2, GABRA2, GABRB1, GALE, GALNT13, GALNT15, GALNT8, GARS1, GART, GATAD1, GATD1, GBE1, GCN1, GDF5, GDPGP1, GEMIN2, GEMIN7, GEMIN8, GEN1, GFM2, GFPT1, GFPT2, GFRA2, GGA2, GIMAP7, GIN1, GINS3, GINS4, GJC2, GLB1L, GLB1L2, GLCCI1, GLMN, GLRB, GLRX2, GLT8D2, GLUD2, GMPPB, GNA14, GNAI1, GNAL, GNB1L, GNPNAT1, GNRH1, GOLGA8A, GOLGA8Q, GOLGA8R, GOLT1B, GP1BB, GPAT3, GPATCH1, GPATCH11, GPD1, GPLD1, GPM6B, GPN1, GPN3, GPR135, GPR137B, GPR137C, GPR153, GPR157, GPR180, GPR20, GPSM1, GPSM2, GPT, GPT2, GPX3, GRAMD1C, GREB1, GREM1, GRHPR, GRIA2, GRIA3, GRIK3, GRIK5, GRK3, GRM5, GSC, GSDMB, GSTA4, GTF2H2, GTF2H2C, GTF2H4, GTF3C3, GTPBP3, GUCA1B, GUCY1A2, GVQW3, H2AC25, H2BC11, H2BC26, H2BC5, HACD3, HACD4, HACL1, HAGH, HAPLN1, HARBI1, HAS1, HAUS8, HAX1, HCCS, HDHD5, HDIP1, HEATR1, HECTD2, HELQ, HGSNAT, HHEX, HHIP, HHIPL1, HIBCH, HIGD1B, HIKESHI, HINT2, HK2, HLA-DQA1, HLA-DQB1, HLA-DRB1, HLCS, HMGCLL1, HNRNPLL, HOMER2, HOXA10, HOXC5, HOXC9, HOXD11, HPSE, HRCT1, HRH1, HRH2, HSBP1L1, HSD11B1, HSD17B7, HSD3B7, HTR1B, HTR2A, HTRA1, HTRA3, HUNK, HYI, IARS1, IBSP, ICE2, IFI27L1, IFT22, IFT70A, IFT70B, IGSF3, IHO1, IKBIP, IL16, IL18, IL33R, IL36R, IMMP1L, IMPA2, IMPACT, INCENP, ING2, INO80C, INSR, INTS13, IPCEF1, IPO13, IQGAP3, IRS1, IRX5, ISCA2, ISLR, ISLR2, ISY1-RAB43, ITGA10, ITGA11, ITGA2B, ITGA4, ITGAE, ITGAV, ITGB3BP, ITGB5, ITGB8, ITIH6, ITPA, ITPRIPL1, IVNS1ABP, JMJD4, JPT1, KATNAL2, KAZALD1, KBTBD12, KBTBD3, KCNA6, KCNJ12, KCNK1, KCNK5, KCNQ5, KCNRG, KCTD11, KCTD14, KCTD17, KCTD18, KCTD3, KDELR3, KDM5D, KGD4, KIF20B, KIF3A, KIF6, KLC4, KLF16, KLF3, KLHDC2, KLHL26, KLHL29, KLHL41, KNSTRN, KRT16, KRT18, LACTB2, LBHD1, LCLAT1, LCN12, LCNL1, LCOR, LDB1, LDHA, LEMD2, LEPROT, LGALS9, LGR4, LGR5, LIAS, LILRB5, LIN7B, LIPC, LIPE, LIPT1, LMNTD2, LMO3, LNP1, LOC730098, LOXL4, LRATD2, LRFN4, LRFN5, LRP1, LRP12, LRP4, LRP8, LRRC2, LRRC20, LRRC23, LRRC27, LRRC37A3, LRRN4CL, LRSAM1, LSM6, LUM, LVRN, LXN, LY6G5B, LYAR, LYPLAL1, LYSMD1, LYSMD3, LYVE1, LZTFL1, MACROD2, MAD2L1, MADCAM1, MAGOH, MAGOHB, MAIP1, MALRD1, MALSU1, MAMDC2, MAMSTR, MANF, MAP1LC3C, MAP7, MAPKAPK5, MARCO, MARK2, MASTL, MBLAC2, MBOAT1, MCEE, MCOLN3, MCTS1, MCUB, MDH2, ME1, ME2, MEAK7, MED12L, MED27, MED31, MED6, MED7, MED9, MEGF8, MEI1, MEIS1, MEOX1, MESP1, METTL1, METTL15, METTL18, METTL2B, METTL8, MFAP5, MFGE8, MFSD11, MFSD6, MFSD8, MGAT5B, MGP, MIA, MIER2, MINPP1, MISO1, MKS1, MLIP, MLLT11, MMAA, MMP16, MMP3, MMS22L, MNS1, MOCOS, MOCS3, MORN1, MORN2, MPHOSPH6, MPV17L, MPZL3, MRAP2, MREG, MRM2, MROH8, MRPL17, MRPL21, MRPL44, MRPL46, MRPL48, MRPS18C, MRPS33, MS4A7, MSANTD2, MSH2, MSH5, MSRB2, MSS51, MT1X, MTCL1, MTCL3, MTCP1, MTERF1, MTHFD1L, MTMR11, MTMR2, MTMR7, MTNAP1, MTO1, MTPAP, MTRF1, MTSS1, MUSTN1, MXRA8, MYBL1, MYBPC1, MYH3, MYO15A, MYO1E, MYOM3, MYOZ3, MZT1, NAA20, NAA80, NAAA, NAALADL1, NANP, NAPSA, NARS2, NAT14, NBEAL1, NCK2, NCOR2, NDC1, NDFIP1, NDP, NDUFA12, NDUFA8, NDUFA9, NDUFAF8, NDUFB3, NDUFB4, NDUFB6, NEBL, NECTIN4, NEDD4, NEFM, NEK1, NEK11, NEK4, NEMF, NEMP2, NFATC4, NGEF, NHERF4, NIF3L1, NIFK, NIM1K, NIPSNAP1, NIPSNAP3A, NIPSNAP3B, NKRF, NLN, NLRX1, NMB, NOG, NOL3, NOL4, NOL7, NOS2, NOVA1, NPAS3, NPIPB15, NPIPB4, NPL, NPM2, NR1D2, NRCAM, NRIP3, NRK, NRM, NRSN2, NSF, NSMCE2, NSMCE4A, NT5E, NUBP2, NUDT13, NUDT17, NUDT19, NUDT6, NUDT8, NUDT9, NUFIP1, NUP37, NXPE2, NXPH4, OAT, OAZ3, OCEL1, OGG1, OGN, OIP5, OMD, OR2A7, ORMDL1, ORMDL2, OSBP2, OSBPL10, OSCAR, OSR2, OTULIN, OVCH1, OVGP1, OXLD1, P2RX6, P2RY2, P2RY4, P2RY6, P3H2, P3H4, P4HA1, P4HA2, P4HA3, PABPN1L, PACRGL, PAG1, PALB2, PALD1, PAMR1, PAPLN, PAPSS2, PAQR4, PAQR7, PARP15, PARP16, PARS2, PAX8, PAX9, PCBD2, PCDH10, PCDHA3, PCDHB10, PCDHB2, PCDHB8, PCDHGA10, PCDHGA11, PCDHGA12, PCDHGA4, PCDHGB1, PCDHGB2, PCDHGB4, PCDHGB7, PCDHGC4, PCDHGC5, PCK2, PCNX2, PCOLCE2, PCSK1, PCSK6, PDCD10, PDCD2L, PDE11A, PDE3B, PDE7B, PDE8B, PDGFRA, PDK1, PDPN, PDRG1, PDSS1, PDZK1IP1, PELP1, PEMT, PENK, PEX12, PEX7, PFDN6, PFKFB1, PFN4, PGP, PHOSPHO2, PHTF2, PHYKPL, PIANP, PID1, PIEZO2, PIGB, PIGM, PIGV, PIK3C3, PIPOX, PIWIL2, PIWIL4, PJVK, PKN3, PLA2G2A, PLA2G4A, PLAG1, PLAGL1, PLBD1, PLCD1, PLCD3, PLEK2, PLEKHA7, PLEKHH1, PLEKHH2, PLGLB2, PLGRKT, PLIN1, PLOD2, PLXDC1, PLXDC2, PLXNB3, PMEL, PMM1, PMS1, PMS2, PNMA2, POC1B-GALNT4, PODNL1, POFUT3, POGLUT1, POLE2, POLE4, POLG, POLH, POLR1B, POLR1H, POMGNT1, POMT2, POP1, PORCN, POU2AF3, POU2F3, POU5F1, PPARGC1A, PPAT, PPFIA4, PPIH, PPIP5K1, PPM1H, PPP1R14C, PPP1R3F, PPP2R3A, PPP3CC, PRCD, PRDM10, PRELP, PRG4, PRIM2, PRIMA1, PRKAR2B, PRKCA, PROCR, PROM2, PROS1, PRR4, PRR5, PRRC1, PRRT1, PRTG, PSCA, PSD3, PSMD3, PSMG1, PSTK, PTCH1, PTDSS2, PTGR1, PTK7, PTPDC1, PTPMT1, PTPN22, PTPN23, PTPN5, PTPRQ, PTTG1, PUS10, PUS7, PWWP3A, PXDN, PXMP4, PXYLP1, PYCR1, PYROXD1, QRSL1, QSER1, R3HCC1, RAB15, RAB17, RAB37, RAB9A, RABL2B, RAD54L, RADIL, RADX, RAE1, RAG1, RALGPS1, RAMP2, RAMP3, RANBP3L, RANBP6, RAP2C, RAPH1, RARB, RARRES1, RASA4B, RASGEF1B, RASSF7, RBFA, RBM26, RBM34, RBM45, RBMS1, RBMX2, RBP4, RCE1, RCHY1, RCOR1, RDH14, RECQL5, REEP1, RELN, REP15, RER1, RETREG1, REX1BD, REXO2, REXO4, REXO5, RFC3, RFC4, RGCC, RGPD5, RGPD6, RHOD, RIC3, RIC8B, RIDA, RILP, RMDN2, RMI1, RNF103, RNF133, RNF135, RNF175, RNF207, RNF212, RNF8, RNFT1, RNPEP, ROM1, ROR2, RPA3, RPAIN, RPL17-C18orf32, RPP21, RPP30, RPS4Y1, RPUSD3, RRAGB, RRM2B, RRP15, RSPRY1, RTCB, RUFY2, RUNX1, RWDD2A, RYR1, S100A1, S100A7, SAC3D1, SACK1A, SACK1G, SAMD14, SAR1B, SARS2, SART3, SAXO4, SAYSD1, SC5D, SCAPER, SCARA3, SCCPDH, SCD, SCFD2, SCML2, SCRG1, SCRIB, SCRN3, SDCBP2, SDF2L1, SDHAF1, SDK2, SDR39U1, SEC22A, SEC23A, SEC61A2, SEC63, SELENOI, SELENOS, SEMA3C, SEMA3E, SEMA4F, SEMA6C, SERPINA1, SERPINA3, SERPINA5, SERPINE1, SERPINE2, SERPINI1, SERTAD4, SETD1A, SETD9, SETMAR, SEZ6L, SGK2, SHISA2, SHLD1, SHLD3, SHROOM1, SHTN1, SIM1, SIRAL1, SIRPB2, SIRT3, SIX2, SIX4, SKAP2, SLC12A6, SLC16A10, SLC16A5, SLC17A9, SLC18B1, SLC19A3, SLC1A1, SLC22A17, SLC23A3, SLC24A4, SLC25A15, SLC25A17, SLC25A2, SLC25A27, SLC25A35, SLC27A5, SLC2A1, SLC2A10, SLC2A6, SLC30A5, SLC33A2, SLC35D4, SLC35E3, SLC35E4, SLC35G1, SLC35G5, SLC38A11, SLC38A9, SLC39A13, SLC39A14, SLC39A8, SLC44A2, SLC44A3, SLC47A2, SLC4A3, SLC68A1, SLC6A1, SLC6A12, SLC7A1, SLC7A10, SLC7A6, SLC8A3, SLC9A9, SLF2, SLN, SLX1A, SMAD1, SMAGP, SMARCAL1, SMARCE1, SMG8, SMIM23, SMIM30, SMN2, SMPDL3A, SNAP47, SNAPC5, SNORC, SNRNP35, SNRNP48, SNRPA1, SNTG2, SNX22, SNX8, SOX5, SOX8, SOX9, SPAG4, SPAG8, SPATA18, SPATA6, SPDL1, SPEF2, SPG11, SPIN2B, SPOCK1, SPP1, SPPL2A, SPRYD4, SPTBN4, SPTBN5, SPTLC2, SQLE, SRI, SRPRB, SRPX2, SSR1, ST3GAL6, ST7L, STAM2, STAMBP, STAMBPL1, STAP2, STBD1, STC2, STEAP1, STEAP1B, STEAP2, STK11IP, STK32A, STK32C, STKLD1, STRADB, STX10, STX1A, STXBP1, STXBP3, SUCLA2, SUGCT, SUGT1, SUPT20H, SUSD4, SUSD5, SVEP1, SWI5, SYCE2, SYDE2, SYNC, SYT13, SYT15, TAC1, TADA1, TAF1A, TAF5, TAF6, TAF8, TAFA2, TAMM41, TARBP2, TARS3, TAS2R19, TAS2R20, TAS2R3, TAS2R4, TAS2R43, TAS2R46, TAS2R50, TBC1D19, TBC1D22B, TBC1D32, TBC1D8B, TBCCD1, TBP, TCAF1, TCAF2, TCF15, TCHP, TDG, TDRD6, TDRKH, TEDC1, TEFM, TESC, TEX26, TFAP2C, TFAP2E, TFB2M, TFEC, TG, TGDS, TGFBI, THAP5, THAP8, THBS4, THEM4, THNSL1, THNSL2, THOC3, THOC5, THRSP, TIAM2, TIFA, TIGD2, TIGD7, TIMM21, TIMM8A, TIPIN, TLCD1, TLCD4, TLR6, TM7SF2, TM9SF4, TMCO1, TMCO6, TMED7, TMEFF1, TMEM101, TMEM107, TMEM126A, TMEM144, TMEM14A, TMEM150A, TMEM161B, TMEM167A, TMEM170A, TMEM170B, TMEM175, TMEM177, TMEM186, TMEM187, TMEM231, TMEM243, TMEM255B, TMEM256, TMEM33, TMEM37, TMEM38A, TMEM62, TMEM68, TMEM80, TMPPE, TMSB15B, TMTC4, TNFAIP6, TNFRSF11B, TNFRSF19, TNFRSF25, TNFSF13B, TNNC2, TNNI2, TNNT3, TOGARAM2, TOM1L1, TOMM6, TOP6BL, TP53TG5, TPD52, TPO, TPPP3, TPRG1, TPSAB1, TRAF4, TRAPPC13, TRAPPC2L, TRDMT1, TREM1, TREX2, TRHDE, TRIM29, TRIM33, TRIM52, TRIM6, TRIM73, TRIP4, TRMT6, TRNAU1AP, TRPC6, TRPM3, TRPM6, TRPS1, TRPV4, TRUB2, TSEN54, TSFM, TSGA10, TSLIG3A, TSLIG3C, TSLP, TSNAXIP1, TSPAN1, TSPAN6, TSSK3, TTC8, TTC9C, TTL, TTN, TUBE1, TUFT1, TUT1, TVP23A, TVP23C-CDRT4, TWSG1, TXNDC12, TXNDC16, TXNL4A, TYRO3, UBE2F, UBE3C, UBIAD1, UCP3, ULK4, UMAD1, UNC5CL, UNC93B1, UPF1, UQCC3, UQCR10, URB1, USE1, USP10, USP21, USP40, USP53, USP9Y, USPL1, UTP14A, UTP15, UTP18, UTY, VAT1L, VAV3, VBP1, VCAN, VCPKMT, VEGFA, VIT, VPS33B, VTI1A, VWA3A, VXN, WASHC2A, WASHC4, WBP2NL, WDCP, WDHD1, WDR12, WDR17, WDR18, WDR24, WDR36, WDR54, WDR70, WDR77, WDR89, WDR97, WHR1, WWC3, WWP2, XG, XPO5, XPOT, XRCC4, XRRA1, XYLB, XYLT1, YBEY, YIF1B, YIPF3, ZBED11, ZBP1, ZBTB14, ZBTB17, ZBTB20, ZBTB25, ZC3H10, ZC3H8, ZC4H2, ZCCHC4, ZCWPW2, ZDHHC11, ZDHHC21, ZDHHC23, ZDHHC24, ZDHHC4, ZDHHC9, ZFHX2, ZFP64, ZFPM1, ZFY, ZG16B, ZIC5, ZIK1, ZKSCAN4, ZMYND10, ZMYND12, ZMYND19, ZNF100, ZNF121, ZNF14, ZNF169, ZNF18, ZNF19, ZNF208, ZNF212, ZNF22, ZNF223, ZNF230, ZNF233, ZNF234, ZNF239, ZNF250, ZNF257, ZNF28, ZNF282, ZNF30, ZNF334, ZNF343, ZNF358, ZNF365, ZNF383, ZNF391, ZNF396, ZNF416, ZNF418, ZNF425, ZNF429, ZNF433, ZNF440, ZNF443, ZNF471, ZNF474, ZNF487, ZNF501, ZNF519, ZNF525, ZNF527, ZNF530, ZNF551, ZNF555, ZNF561, ZNF563, ZNF57, ZNF576, ZNF577, ZNF581, ZNF582, ZNF596, ZNF600, ZNF605, ZNF607, ZNF608, ZNF610, ZNF616, ZNF624, ZNF626, ZNF630, ZNF638, ZNF639, ZNF653, ZNF66, ZNF660, ZNF680, ZNF682, ZNF684, ZNF688, ZNF69, ZNF692, ZNF709, ZNF71, ZNF714, ZNF732, ZNF737, ZNF738, ZNF74, ZNF75A, ZNF766, ZNF77, ZNF773, ZNF774, ZNF775, ZNF776, ZNF778, ZNF785, ZNF79, ZNF793, ZNF845, ZNF85, ZNF853, ZNF879, ZNG1A, ZNG1E, ZSCAN12, ZSCAN16, ZSCAN21, ZSCAN22, ZSCAN25, ZSWIM3, ZSWIM8, ZXDA
